Paper: PMC11562839
Source: Rummagene, which extracts columns of genes from supplementary tables. Genes are given as human symbols even where the study used another organism, and not in the table's order.

Column: bbae585.nxml-Table_3-Gene
Genes (10): COXFA4 KANSL1 NDUFB4 NDUFS5 NDUFV2 NDUFB9 TET3 PDHA1 PDHB AUTS2
